Paper: PMC3484015
Gene lists read by software from the paper's tables and supplementary files (Rummagene). Names were converted to human gene symbols, whatever the organism studied; row order is not kept.

Column: 1471-2105-13-232.nxml--Dataset
Caption: regression-based nuclear screening method, FISH localization results of the FRA2 and HES5 genes for 1**3**  Comparison of the automated method with manual analysis shows acceptable agreementD1D2D3D4D5D6D7D8D9D10D11D12D13
Genes (7): ACKR2, DIO2, CENPX, DIO3, UBA7, MAB21L3, USE1
